Paper: PMC6582145
Gene lists read by software from the paper's tables and supplementary files (Rummagene). Names were converted to human gene symbols, whatever the organism studied; row order is not kept.

Column: 41598_2019_45151_MOESM1_ESM.xlsx-Suppl_TableS1-Unnamed_5
Caption: identified in pCR and pIR compared with normal tissues are shown in Supplementary Table **S1**  Supplementary Table S1
Genes (671): A2M, ABI3BP, ABL1, ABRACL, ACACB, ACP1, ACSL4, ACTA2, ACTG2, ADAMDEC1, ADAMTS1, ADAMTSL3, ADH1A, ADH1B, ADH1C, AGO2, AHCYL2, AHNAK, AHNAK2, AKAP11, AKAP12, AKIRIN2, AKR1B10, AMD1, AMMECR1, AMOTL1, ANK2, ANKRD10, ANLN, ANPEP, ANXA3, AOC3, APOD, AQP1, AQP8, AREG, ARGLU1, ARHGAP10, ARHGEF25, ARL5B, ASCL2, ASPM, ATAD5, ATIC, ATM, ATP11A, ATP13A3, ATP1A2, ATP2A3, ATP2B4, ATP6V0D1, AURKA, AXIN2, B4GALNT2, BACE2, BAGE, BEST4, BIRC5, BRCA2, BROX, BRWD3, BTG2, C12orf75, C22orf31, C2CD4A, C3, C4A, C4B, C7, CA1, CA12, CA2, CA4, CACNA1C, CACNA1H, CALD1, CALHM1, CAPZA1, CASQ2, CAVIN1, CAVIN2, CBX4, CCAR1, CCDC18, CCDC69, CCDC80, CCIN, CCL19, CCL20, CCN1, CCN2, CCNA2, CCNT2, CCT3, CCT4, CCT6A, CD163, CD177, CD24, CD44, CD46, CD47, CD55, CDCA7, CDK13, CDK6, CDON, CEACAM6, CEACAM7, CEMIP, CENPE, CENPF, CEP295, CES2, CES3, CFD, CFTR, CHD1, CHD2, CHD7, CHORDC1, CHP2, CHRDL1, CHRDL2, CHST5, CKAP2, CKB, CKS2, CLCA4, CLDN1, CLDN20, CLDN25, CLK1, CLOCK, CLU, CNN1, CNTNAP3B, COL14A1, COX20, CREBZF, CRISPLD2, CRYAB, CSE1L, CSRP1, CUL4A, CXCL1, CXCL12, CXCL2, CXCL3, CXCL5, CXCL6, CXCL8, DACH1, DCAF10, DCLRE1C, DCN, DDR2, DDX21, DEK, DES, DGKH, DHRS9, DHX15, DHX16, DMD, DNAJA1, DNAJC10, DNAJC2, DNAJC3, DNAJC9, DPEP1, DPM1, DPT, DPYSL3, DSPP, DST, DTNA, DUOXA2, DUX4, ECT2, EFEMP1, EGR1, EIF1AX, EIF2S2, EIF2S3, EIF3E, EIF3M, ELF3, EML4, EMP3, ENC1, EPHA7, ERBB3, EREG, ERLEC1, ERO1A, ETHE1, ETNK1, ETV4, EVI2B, F13A1, FABP1, FAM185A, FANCI, FAT1, FBLN5, FBXO32, FERMT1, FGG, FHL1, FILIP1, FKBP5, FLNA, FLNC, FMR1, FNBP4, FOS, FOSB, FOXO3, FOXP2, FOXQ1, FTL, FXYD1, FXYD3, G3BP1, GABRE, GADD45B, GAGE1, GAGE10, GAGE12C, GAGE12F, GAGE13, GAGE2A, GAGE2B, GAGE2D, GCG, GDF15, GFRA1, GK, GLI3, GLS, GNAO1, GNL3, GOLGA6L1, GOLGA8K, GOLGA8R, GPA33, GPCPD1, GPR15, GPR18, GPR82, GPRIN3, GPSM2, GREM2, GSN, GSTM3, GTF3A, GTPBP10, GUCA2A, GUCA2B, H2AC17, H2AC8, H2BC11, H2BC17, H3C12, H3C15, H4C11, H4C12, H4C4, HAND1, HDAC2, HELLS, HHLA2, HIF1A, HIGD1A, HILPDA, HMGB1, HMGCS2, HNRNPA2B1, HNRNPR, HNRNPU, HOXB5, HOXB6, HOXB9, HPGDS, HSD11B2, HSD17B2, HSPA8, HSPB1, HSPB6, HSPB8, HSPD1, HSPH1, IARS1, ID1, IGH, IGSF9B, IL1B, IL23A, INHBA, INSL5, IPO7, ITCH, ITGA2, ITGA5, ITGA6, ITGA7, ITM2C, IWS1, JPH2, KANK2, KCNA1, KCNB1, KCNMA1, KCNMB1, KDM5C, KIF2A, KIF5B, KIFC1, KIT, KLF2, KLF9, KPNA2, KPNB1, KRR1, KRT20, KRTAP6-1, LGALS4, LIF, LMO3, LMOD1, LPA, LPP, LRATD1, LRPPRC, LRRC37A2, LRRC58, LSM8, LST1, LTB, LUC7L3, LYNX1, LYPD8, LYVE1, MAB21L2, MACC1, MALL, MAMDC2, MAOA, MAP1A, MAP1B, MARCHF7, MASP1, MATN2, MET, METTL23, MFAP4, MFAP5, MGP, MIS18BP1, MKI67, MMP1, MMP12, MMP3, MORN5, MRC1, MS4A12, MSH2, MSI2, MT1E, MT1M, MT1X, MT2A, MTPN, MYB, MYBL2, MYH11, MYL6, MYL9, MYLK, MYO6, MYOCD, NAE1, NAMPT, NAP1L1, NAV2, NDUFB2, NEBL, NEXN, NFASC, NFE2L3, NIBAN1, NID1, NIFK, NOP58, NOS2, NRP2, NT5DC3, NUFIP2, NUP58, NXPE4, ODC1, OR11H1, OR2L3, OR2M5, OR2T27, OR4A5, OR4C12, OR4F5, OR4S2, OR5J2, P2RY14, PADI2, PALLD, PAPOLA, PARVA, PAXBP1, PCDH7, PCK1, PCSK5, PCSK7, PDCD5, PDE1A, PDE3A, PDE9A, PDK4, PDLIM3, PDZD8, PDZRN4, PER1, PGM5, PGR, PHC3, PHF6, PHGR1, PHLDA1, PKN2, PLA2G2A, PLAAT2, PLAGL2, PLAU, PLCB4, PLEKHS1, PLN, PMCH, PMP22, PNN, PNPT1, POF1B, POLE3, POPDC2, POPDC3, POU5F1B, PPA1, PPIAL4E, PPP1R14A, PPP1R15B, PRAMEF11, PRAMEF26, PRAMEF27, PRAMEF4, PRAMEF5, PRAMEF6, PRAMEF9, PRELID3B, PRELP, PREP, PRICKLE2, PRKACB, PRKAR1A, PRKDC, PROSER1, PRPF40A, PRR20B, PRR21, PRRC2C, PRRG1, PRUNE2, PTBP3, PTGES3, PTGIS, PTGS1, PTPN12, PTPRS, PUM3, PURB, PUS7, RAB18, RAB5IF, RABGGTB, RAP2A, RASSF3, RB1, RBM12, RBM15, RBM25, RBM26, RBM39, RBPJ, RBPMS, RBPMS2, RGPD6, RGS2, RHOB, RIPK2, RNASE1, RNF114, RNF150, RNF43, ROCK2, RPL21, RPL37, RPS13, RPS15, RPS2, RPS4X, RRS1, RSL1D1, RUBCNL, RYR3, SAMD5, SAT1, SCD, SCN7A, SCNN1B, SCNN1G, SELENBP1, SERINC5, SERPING1, SET, SETBP1, SFRP1, SFRP2, SKIL, SLC12A2, SLC17A4, SLC25A5, SLC26A2, SLC26A3, SLC2A1, SLC38A2, SLC44A4, SLC4A4, SLC6A6, SLC7A11, SLIT3, SMC4, SMG1, SMN2, SNRPB2, SOD2, SORBS1, SORBS2, SOX4, SOX9, SPARCL1, SPON1, SPTLC1, SRPK1, SRPX, SRSF1, SRSF6, ST6GALNAC1, ST6GALNAC6, STIL, STK17A, STOM, STRAP, STT3B, SUPT20H, SVIL, SYAP1, SYNCRIP, SYNM, SYNPO2, SYTL4, TACC1, TACR2, TAF1D, TAGLN, TAS2R30, TBX3, TENT2, TESC, TFDP1, TFRC, TGFB1I1, TGFBI, TGFBR3, THOC2, TIA1, TIMP2, TM9SF3, TMEM123, TMEM167A, TMEM252, TMEM33, TMEM54, TMIGD1, TNC, TNF, TNS1, TNS4, TNXB, TOMM20, TOMM34, TOP1, TOP2A, TOX, TPM1, TPM2, TPSAB1, TPSB2, TPT1, TPX2, TRA2A, TRIM13, TRIM25, TRMT10C, TRNT1, TSEN2, TSHZ1, TSN, TSPAN1, TSPAN18, TSPAN7, TTC3, TULP4, TXLNG, TXNIP, U2SURP, UBA6, UBD, UBE2C, UBFD1, UBTFL1, UCHL3, UGT2A3, UGT2B15, UGT2B17, USP17L10, USP17L12, USP17L15, USP17L19, USP17L21, USP17L25, USP17L29, USP49, USP9X, VEGFA, VIP, VPS13A, VPS13C, VSIG2, VSIG4, WDR43, XPO1, XPOT, YME1L1, ZBED6, ZBTB16, ZC3H15, ZFAND5, ZFP36, ZG16, ZKSCAN1, ZNF107, ZNF146, ZNF460, ZNF587, ZNF800

Column: 41598_2019_45151_MOESM3_ESM.xlsx-Supp_TableS3-Unnamed_2
Caption: potentially secreted by classical or non-classical pathways in pCR and pIR, respectively (Supplementary Table **S3**)  Supplementary Table S3
Genes (33): B2M, BROX, CLDN1, COX20, CTHRC1, DHX16, DNAJA1, DNAJC10, DNAJC2, EML4, ERBB3, KDM5C, KIF2A, KPNB1, MACC1, MMP1, NAP1L1, PHLDA1, PRKAR1A, PRMT3, PTPN12, PUS7, RAP2A, RBM15, RBM25, RPL31, RPS2, SET, SMC4, TRIM25, UBFD1, WNT5A, XPO1

Column: 41598_2019_45151_MOESM3_ESM.xlsx-Supp_TableS3-Unnamed_3
Caption: potentially secreted by classical or non-classical pathways in pCR and pIR, respectively (Supplementary Table **S3**)  Supplementary Table S3
Genes (14): ACSL4, ASPH, CXCL2, CXCL6, CXCL8, ERBB3, ETV4, FOXQ1, LTB, MMP1, MMP12, TNF, WNT5A, XPO1

Column: 41598_2019_45151_MOESM3_ESM.xlsx-Supp_TableS3-Unnamed_6
Caption: potentially secreted by classical or non-classical pathways in pCR and pIR, respectively (Supplementary Table **S3**)  Supplementary Table S3
Genes (48): ACSL4, AREG, ARL5B, BACE2, CCL20, CCN6, CD44, CD47, CD55, CDCA7, CEMIP, CLDN1, COX20, CXCL3, CXCL5, CXCL6, CXCL8, DEK, DPEP1, EGR4, ELF3, ERBB3, EREG, ERO1A, ETV4, EVI2B, FAT1, FOXQ1, GDF15, ID1, IL23A, INHBA, LIF, LST1, MET, MMP1, PDCD5, PDZD8, PHF6, RAP2A, RNF43, SAMD5, STT3B, TFRC, TOMM34, UBE2C, UBFD1, XPO1

Column: 41598_2019_45151_MOESM3_ESM.xlsx-Supp_TableS3-Unnamed_7
Caption: potentially secreted by classical or non-classical pathways in pCR and pIR, respectively (Supplementary Table **S3**)  Supplementary Table S3
Genes (151): ABRACL, ACP1, ANLN, ANXA3, AREG, ATIC, ATM, BACE2, BRCA2, BROX, CAPZA1, CCAR1, CCT3, CCT4, CCT6A, CD44, CD46, CD47, CD55, CDK6, CEACAM6, CEMIP, CHORDC1, CLDN1, COX20, CSE1L, CUL4A, CXCL3, DDX21, DEK, DHX15, DNAJA1, DNAJC10, DNAJC2, DNAJC3, DNAJC9, DPEP1, EIF1AX, EIF2S2, EIF2S3, EIF3E, EIF3M, EML4, ERBB3, EREG, FAT1, FERMT1, FNBP4, G3BP1, GDF15, GLS, H4C11, H4C12, H4C4, HDAC2, HMGB1, HNRNPA2B1, HNRNPR, HNRNPU, HSPA8, HSPD1, HSPH1, IARS1, IPO7, ITGA2, KDM5C, KIF2A, KIF5B, KPNA2, KPNB1, LIF, LRPPRC, LSM8, MACC1, MET, MKI67, MMP1, MSH2, MTPN, MYO6, NAE1, NAMPT, NAP1L1, NIFK, NOP58, NUFIP2, PAPOLA, PDCD5, PHF6, PHLDA1, POF1B, PPA1, PREP, PRKAR1A, PRKDC, PRPF40A, PTBP3, PTGES3, PTPN12, PURB, PUS7, RAP2A, RBM12, RBM15, RBM25, RBM39, ROCK2, RPL21, RPS13, RPS15, RPS2, RPS4X, RSL1D1, SERINC5, SET, SLC12A2, SLC25A5, SLC2A1, SLC6A6, SMC4, SNRPB2, SOD2, SRSF1, STRAP, STT3B, SYAP1, SYNCRIP, TFRC, TGFBI, TIA1, TMEM33, TNS4, TOMM34, TOP1, TOP2A, TPT1, TRA2A, TRIM25, TRNT1, TSN, UBA6, UBE2C, UBFD1, UCHL3, USP9X, VEGFA, WDR43, XPO1, XPOT, YME1L1, ZC3H15

Column: 41598_2019_45151_MOESM3_ESM.xlsx-Supp_TableS3-Unnamed_8
Caption: potentially secreted by classical or non-classical pathways in pCR and pIR, respectively (Supplementary Table **S3**)  Supplementary Table S3
Genes (43): ACSL4, AREG, ARL5B, BACE2, CCL20, CCN6, CD44, CD47, CD55, CEMIP, CFTR, CXCL2, CXCL3, CXCL5, CXCL6, CXCL8, DEK, DPEP1, EGR4, ERBB3, ERO1A, ETV4, EVI2B, FAT1, FOXQ1, GDF15, ID1, IL1B, INHBA, LIF, LTB, MET, MMP1, MMP12, MMP3, PDCD5, PHF6, TFRC, TNF, TOMM34, UBE2C, VEGFA, XPO1

Column: 41598_2019_45151_MOESM4_ESM.docx-0-Symbol
Caption: Supplementary Tables S4 and S5
Genes (17): AREG, BACE2, CD44, CD47, CEMIP, CXCL3, DPEP1, ERBB3, GDF15, LIF, MET, MMP1, PDCD5, PHF6, UBE2C, WNT5A, XPO1
